Gene lists read by software from the paper's tables and supplementary files (Rummagene). Names were converted to human gene symbols, whatever the organism studied; row order is not kept.

Genes (18): MAPK1, TP53, MMP9, GSK3B, RPS6KA1, MMP2, NOS3, BAX, FGF2, BCL2, TGFB1, BIRC2, THRA, GJA1, AGTR1, MAPK3, EGFR, BAD
Column: 41540_2017_Article_13.nxml--Displayed_Name
Caption: remodeling: 6 involved in hypertrophy, 4 in LVEMR, 6 in cardiomyocyte cell death, and **2**  Protein effectors of cardiac remodeling included in the MoA representationEGFRFGF2MAPK1MAPK3RPS6KA1AGTR1GJA1MMP2MMP9TGFB1BIRC2BADTP53GSK3BBAXBCL2NOS3THRA

Genes (95): AGT, GJA1, LAMA3, BNIP3, HDAC9, TRPC4, SPP1, SLC9A1, TGFB1, ITPR2, PPP3R1, FASLG, CX3CL1, ULK1, LAMB4, ATP2A3, THRA, LAMB3, NR3C2, HAX1, LAMP2, ACE, MAPK6, ATG5, TIMP4, BCL2, BMP4, MCL1, MEF2A, TNF, MAPK3, FADD, HAND2, PRKG2, BID, COL6A1, GSK3B, CX3CR1, MMP2, PRKACA, BECN1, PPP3CA, ATP2A2, MAPK1, XIAP, THRB, IL1A, LAMA1, MEF2C, PPP3R2, MAPK4, MMP1, NOS3, PRKACB, LAMB2, FAS, HDAC5, PPP3CC, LAMC2, MMP14, LAMA2, TNFSF10, BAD, MMP3, MEF2D, BIRC5, EDN1, TTN, ATP2A1, COL6A5, LAMA4, PRKG1, FN1, TLX2, LAMC3, GSN, COL6A2, LAMA5, CASP1, SLC25A5, EGFR, TIMP2, TIMP1, COL6A3, SLC25A6, PPP3CB, CASP3, SLC25A31, TRADD, MMP7, MEF2B, TSC2, TIMP3, VDAC3, LAMB1
Column: 41540_2017_13_MOESM1_ESM.docx-0-Displayed_Name
Caption: The MoA included 46 proteins, 8 acting synergistically (Supplementary Table **5**)  Supplementary Tables

Genes (11): AKT1, THRA, FGF2, BIRC2, AKT3, GSK3B, PTK2, MTOR, FN1, TGFB1, MMP9
Column: 41540_2017_13_MOESM1_ESM.docx-4-Displayed_Name
Caption: The MoA included 46 proteins, 8 acting synergistically (Supplementary Table **5**)  Supplementary Tables

Paper: PMC5460292
